Paper: PMC8150479
Source: Rummagene, which extracts columns of genes from supplementary tables. Genes are given as human symbols even where the study used another organism, and not in the table's order.

Column: thc-29-thc218026.nxml--Lasso
Caption: It can be seen from Table **4**  The top ten ranked genesESR1SPSB1DAPK3RTEL1TM4SF4EPHA8GBE1PCDH10ATP1A2LY6H
Genes (9): HSP90AA1 KCNA2 USP9Y DCBLD1 HOXB9 MYOM2 APCS GABRB1 PGBD5

Column: thc-29-thc218026.nxml--L
Caption: It can be seen from Table **4**  The top ten ranked genesESR1SPSB1DAPK3RTEL1TM4SF4EPHA8GBE1PCDH10ATP1A2LY6H
Genes (10): PNMA8B KCNA2 TM4SF4 ADAMTS6 FETUB GABRB1 CALCA PPP2R2D ATP1A2 FHOD1

Column: thc-29-thc218026.nxml--SCAD
Caption: It can be seen from Table **4**  The top ten ranked genesESR1SPSB1DAPK3RTEL1TM4SF4EPHA8GBE1PCDH10ATP1A2LY6H
Genes (10): OPN4 WFDC1 OVOL1 MIF GADD45B SLC27A4 SLC25A1 DAPK3 TMEM63B OLIG1

Column: thc-29-thc218026.nxml--ElasticNet
Caption: It can be seen from Table **4**  The top ten ranked genesESR1SPSB1DAPK3RTEL1TM4SF4EPHA8GBE1PCDH10ATP1A2LY6H
Genes (10): HOXB9 ATP1A2 KIF15 GABRB1 DCBLD1 AKAP14 KCNA2 APCS CDIN1 GABRD

Column: thc-29-thc218026.nxml--L_1
Caption: It can be seen from Table **4**  The top ten ranked genesESR1SPSB1DAPK3RTEL1TM4SF4EPHA8GBE1PCDH10ATP1A2LY6H
Genes (10): TAF9B HEYL KCNA2 ATP1A2 GGA1 GUCY1A2 UPK3A GABRD CPNE6 GBE1

Column: thc-29-thc218026.nxml--HLR
Caption: It can be seen from Table **4**  The top ten ranked genesESR1SPSB1DAPK3RTEL1TM4SF4EPHA8GBE1PCDH10ATP1A2LY6H
Genes (9): SDC1 ETV4 UPK3A FHOD1 DAPK3 CA12 GATA1 ADAMTS6 LHFPL6

Column: thc-29-thc218026.nxml--SPL-Logsum
Caption: It can be seen from Table **4**  The top ten ranked genesESR1SPSB1DAPK3RTEL1TM4SF4EPHA8GBE1PCDH10ATP1A2LY6H
Genes (10): GBE1 MYOM2 FOXO1 ATP1A2 ABI3BP TM4SF4 ABCA8 GATA3 FNBP1 CANT1

Column: thc-29-thc218026.nxml--Logsum-NL
Caption: It can be seen from Table **4**  The top ten ranked genesESR1SPSB1DAPK3RTEL1TM4SF4EPHA8GBE1PCDH10ATP1A2LY6H
Genes (10): PCDH10 LY6H DAPK3 EPHA8 GBE1 ESR1 TM4SF4 RTEL1 SPSB1 ATP1A2
